Paper: PMC7014347
Source: Rummagene, which extracts columns of genes from supplementary tables. Genes are given as human symbols even where the study used another organism, and not in the table's order.

Column: ijms-21-00604.nxml--Enzyme
Caption: Drugs commonly used in cardiology fall into all three categories (substrates, inducers and inhibitors) (**Table 2**)  A list of CYP450 enzymes and many of their cardiac substrates, inducers and inhibitorsCYP3A4 and CYP3A5CYP2C9CYP2C8CYP2E1CYP1A2CYP2A6CYP2D6CYP2B6CYP2C19
Genes (8): CYP1A2, CYP2A6, CYP2B6, CYP2C19, CYP2C9, CYP2D6, CYP3A4, CYP3A5
